Paper: PMC9636429 (part 2 of 5)
Source: Rummagene, which extracts columns of genes from supplementary tables. Genes are given as human symbols even where the study used another organism, and not in the table's order.

Column: mmc7.xlsx-E2_5_vs_E6-Table_S6_List_of_significant_DEGs_identified_by_pairwise_comparison_between_the_male_PGCs_isolated_at_E2_5_E6_and_E8
Caption: Supplementary data 7
Genes (1438): METRNL VAPA CFL2 MGAT1 PDLIM5 UBXN7 RPL7A ZC3H13 TMEM258 BCAT1 MRPS31 MAPK3 C18orf21 SYNJ2BP KIF27 GLO1 ZFP36L1 NRK LLPH NT5DC2 ZBTB41 EGLN3 SAP30L MRPL1 RRAGC EZR LAMTOR5 DRG2 NNT LSM8 ZNF451 SAXO6 DDX27 H1-8 KIN EEA1 CCT7 EWSR1 ME3 MOCS1 MIXL1 TNFSF10 ARPC5 PACSIN2 MRPL45 PCBD1 FZR1 TFPI2 CHIC2 ZMYND11 SH3GLB1 RPL8 PANK3 RAB33A CTDSPL2 DUS1L IER3IP1 AP1B1 ARF4 GOLM2 FASTK CFC1 TBC1D15 WAC TKT PECR HNRNPU TRA2A NACA EPRS1 ACO2 LMF2 TMEM248 CCT2 EGFL7 GFRA1 ZCCHC10 VPS36 PCYT2 PTGR3 FERMT2 MCRIP2 UBE2K TCTN2 IPO7 SEC31A ATP6V0C SLC25A22 ILF3 ABCB7 EDC3 PPP1CB RND3 HBZ MCM3 BIRC5 TRAF3 KBTBD8 VRTN EIF3H EPC2 CUL3 DCUN1D4 PLPPR3 FABP3 MSH6 GTF3A ERBB3 NUF2 AIFM1 ARRDC3 TOLLIP GBF1 SMU1 LMAN2 ITPR1 NLRP3 STRN3 CDH10 CDK7 STAM SNAPC1 TIMP3 HACL2 ETV1 SLC20A1 TEAD1 POLR1E ALDH9A1 SOX11 ATOX1 RCN2 MAD2L1BP TOMM40L GPC4 BCAP29 SLC2A14 ZMYND8 HPGD QSER1 GADD45G PDIA3 SART3 FAM199X ZC2HC1A BRAF GJA4 PPIP5K2 TTC39B ACSL3 MRPL12 SMARCA2 RAPGEF3 IFNGR1 SMC3 AGPS CACNG3 EIF4E TRMT11 TMEFF2 BBX RAB11FIP1 RPS14 SUCLG1 YBX3 PPP1R14B PTPN2 ELOVL5 BCCIP BTG2 TOMM70 SEMA5A CD164 DLAT DMRTB1 EPB41L5 POLR1B TENM2 MAT2B USO1 RPS2 CD82 ARL6IP1 RBMXL1 PHF2 UBA2 GET1 IQGAP2 SETD7 EIF1AX SALL1 ZNF598 MAK16 FCHSD2 TGFB1 RNF11 LRRC59 TBC1D14 EPC1 TRAF5 B3GNT4 HBA1 HBS1L SHTN1 COPZ1 SCFD1 SRPRB UCHL1 KHDRBS3 MAIP1 SEMA5B FSCN1 VSTM2L PELO RERE MARCHF4 SGPL1 VPS8 ST3GAL5 SAT1 PPP1R12B TMEM132C SNX12 PAIP1 CARNMT1 NHP2 TMEM50B GSTA2 TERF2IP CHRNA4 EPHA5 ARPC2 ZNF652 ABCA2 TFG FCRL4 PITPNB SVIL REV3L SMARCC1 KHDRBS1 MT-ND4 SBDS MYO1B AHSA1 FEM1C ALKBH5 CDR2 SEMA3F DMRT1 TSLIG3B DEDD FOXN3 DGCR6 IPO13 NDUFB7 BNIP2 UQCRB VDAC2 CHCHD10 PCGF3 POLR2B RPL7L1 MRPS18C FOXG1 KIF2C BTBD8 POLE4 ODC1 GEMIN5 PDGFA COX19 TMEM18 CLSTN1 TMEM63B ERLIN2 SUPT3H NDUFS6 ASPNAT MAP6 RAMAC EPCAM PPP4R3A FMR1 KDM1A CCNA2 SPECC1L RGS7BP ZBTB44 DPP10 NKX6-2 BCOR UTP15 WNK2 ZNF644 KRAS CUL4B EDNRB GOLIM4 TTK TJP2 SMARCE1 DRD4 LPGAT1 HDAC2 RTN4 WDR53 OPRL1 TAF1B GPX4 INTS12 RPL35A FARSA RBFOX2 CLDN1 TMSB4X YAF2 RPL11 TXN SKIC3 TDP1 NDUFA13 TCEA1 COL5A1 PHAX TEN1 BTBD7 UFSP2 RAB33B OMA1 MAP1LC3A INPP5A LASP1 JMJD6 POGLUT1 SLC39A10 ATP6V1D NARF CLCN7 REXO1 CAPRIN1 MAEL RALGAPA1 AKIRIN2 MAPK8IP3 LNPK RPL37 WDR11 UNC13B MBTPS1 NCOA5 ZNF609 SPON1 GNG10 CEP170 FNDC3A ATP11C AEBP2 CNOT6 UBE2Q2 DCLK1 DCTN1 OPA1 UNC5B TM9SF4 GHITM CBLN1 CILK1 TFAP2A SLK NCAM1 EIF5A2 DNAJC2 OCIAD1 SETDB1 COX7A2 CFD CDON CHP1 PIK3R5 CBR3 ITFG1 TMEM161B COX6A1 SCG5 PDK1 MTO1 SLC25A13 RPS3A TRIP11 MEA1 AKT2 RMDN1 MOB1B B4GALT2 CTNNAL1 TRA2B PAFAH1B2 GLTP PPP1CC HORMAD1 ZFYVE9 TPRKB HAUS6 MACF1 GNAS TDRD3 ATP6AP2 NDUFA1 CCNI SEPTIN9 TTYH2 TARS1 ZNF518B UBE2G1 BARX1 KHK WDR43 SQLE LUZP1 CRLF1 CD63 NHERF1 MINDY1 HSPH1 RCL1 NF2 PRKAG1 HTATSF1 FANCA DNAJB6 IRX6 TBPL1 BTF3 RAB8B HES4 HTRA2 PDK2 CERT1 SFPQ MAP4 KDM3B ORC1 RASSF3 NXT2 NEFM MPHOSPH8 PLEKHA1 PLEKHA8 COX7C PSAP LMAN1L BZW2 LRRC8B ANKRD52 NEDD9 CCT8 HINT2 UBR5 SUPT7L MRAS SCOC JAM3 NFYB LATS1 CNTN4 NUB1 MDH1 DCPH1 ID3 RNASEH2A SF3B6 HESX1 COPS9 TMSB15B AMY1A ACTB PCBP2 SGF29 PMEPA1 OSTF1 GPC1 NHSL1 TMEM115 RDX VKORC1L1 ORAI3 WDR36 POLR2K CDC42BPB EEF1B2 CWC27 STK31 WASF1 CAMSAP2 COPA ZRANB2 NDUFB2 LAS1L EGFR RLF CDV3 COX7A2L SEC61A1 EMILIN2 LAPTM4A VEGFA PDCL SRF TAF4B SEC63 ARRDC1 EPX OSBPL1A XPA R3HDM2 EIF3J PGK2 ZNF503 DHTKD1 MRPL18 GPR149 TDRD9 DBI CTDSPL MTA1 KDM2B AP2M1 TBL1XR1 STX1A CNEP1R1 FBXO46 PHF20L1 MT-CYB CARHSP1 AP1M1 PTGR1 TMED10 FAIM RPL5 MT-CO3 HABP4 ESYT3 POU2F1 RPAP1 ELF1 SLC35B1 MYO1D EAF2 KTN1 GLRX2 KDSR VCL ARID5B RPIA SNAI1 TRIM37 TUBB2B TIMM10 BPNT2 GLS2 ATF4 BCLAF3 FOS TMEM70 CYRIA LONRF3 AP3B1 IL1RAPL2 ADGRG1 RDH5 NCKAP1 CACNA1D YTHDF2 MARCKSL1 NUCKS1 PCBD2 SERINC1 SERINC5 JAK1 SINHCAF ATP5MK CDC42BPA ASPHD2 MYEF2 TPI1 DNMT3A MYL6 RPS3 C4A DCUN1D3 RPF1 ATP2B1 THOC2 SMARCAD1 TPD52 HOOK3 NOLC1 CCT5 AKR1D1 RLN3 SNRPN LSM11 RASSF2 NOTO MICOS10 FADD PPP1R37 OGA CCNL1 SENP2 RAMP3 RFT1 QSOX1 PODXL TMEM255A NAF1 YBX1 PNPLA4 CHCHD1 BCL9 CYP4V2 NONO NRXN1 ARPP19 TFB1M EPHA1 BRD1 TRAPPC3 DNAJA1 CSNK1A1 DDX47 GRAMD2A HNRNPM KDM7A SDHB RBM33 GYG1 COQ9 BFSP2 AKAP12 MOV10L1 ORC6 RPL13 PSMB6 NUP205 MLLT3 MAP4K5 GPN3 KCTD20 PNLDC1 PPP1R10 EIF3M KGD4 CALM2 LSM14A GNG4 NPEPPS NANOG STRIP1 DAD1 CHTF8 JPH1 ELOF1 UBE2J2 APPBP2 PRPF8 TMED2 COX7B DNMT3B PTP4A1 FBXL16 NRF1 AGRN SPCS3 EOMES ETNK1 GLUL ATP1B1 ECH1 UBQLN1 MED23 EIF3D USP53 SMAD1 SLC25A25 USP37 NDUFB3 NEDD8 RAB18 SERBP1 GADD45B POLR2F LGMN RNF207 TAB3 TIMM44 CCDC117 CDKN2AIP ARID4B ENO1 XPC GAPDH SUV39H2 MSX1 TDRD15 ARHGAP17 NEK9 GDF3 SUB1 ZRANB1 JUP MARCHF6 HP1BP3 TPR SYNDIG1 FRA10AC1 COMMD3 RBM17 KIT TXNL4A ELF2 CCDC43 THYN1 MRPL44 YTHDC2 ARHGAP18 DNAAF2 GNB1 SNAP29 SFRP1 UBL5 CD24 SCAMP1 TM7SF3 H1-10 ANXA5 CDK2AP1 MCM6 FAM133B SEC61G SRI EXOC2 ZNF292 RNPS1 OSTM1 HMG20A AGO2 DNAJB9 DUSP1 WDR18 GJA1 CPLANE2 PPIL1 CSNK1E LAMB1 ZFAND2A MIP CKAP4 MGST1 NAP1L4 COPS5 PCNA TCF7L2 CIB4 CRELD2 RUNX1T1 NENF RRP1B R3HDM1 NEMP2 ABL2 GABRA5 HIBADH CDKN1B BCL2L10 CANX RBBP6 GOLGA4 DNAJC3 CARMIL1 NKAPL SNRNP27 TRIP12 RABGGTB TJP1 SRP54 R3HCC1 CCDC50 MYLK URI1 CBY1 FER ALDOC GTPBP10 HIVEP1 NKAIN4 TMEM243 GSTM3 MRPL27 GLP1R MORC4 SEC22B REXO2 CD47 MBP HAUS2 SOX9 SLC35B4 DKC1 ATF1 CNBP SPRY2 FGFR3 PPP1CA RACK1 HIBCH MYF6 PNPLA8 SRSF4 FDFT1 ADGRL2 CCT4 BRD10 COX14 CDC42 GTF2A1L ZNF608 FN1 PSMG4 UTP23 TMEM59L SUMO2 TMCO1 SLC66A2 SALL4 NFX1 OSBPL8 RAD21 NMB E2F8 SLIRP KCNC4 REXO4 B3GNT2 BSDC1 LZTFL1 NDUFB8 PAK3 MDK MT-ATP6 FKBP4 HHEX BBIP1 HLCS GTF3C5 TK2 SPARC BLOC1S6 ID4 POLR3K TAX1BP1 VPS26A ZBED4 DPYS MRPL39 PHF10 KCNA3 MAPKAPK2 OGDH NKAIN2 EIF2AK3 USPL1 ANKRD11 DNAJA4 CBLB ATP5MF RTCB OARD1 ARHGAP12 ENC1 AP2A2 MPZL2 IFT74 SNX3 SH3KBP1 HBE1 CLGN QSOX2 FOXD3 ZNF142 CNTN3 FECH NEDD4 MN1 WDR1 VTN IDH2 UBE2V2 AFDN EML3 UBE2V1 ORAI1 KAT6A TXLNG HNRNPA1 RNF7 LEPROT KIF5B RAI14 POLRMT SLC36A1 MFGE8 TRIM33 TUBB4B HECTD1 PTHLH GPX1 LONRF2 GLDC PLPP1 PHTF1 ALG6 CTNNA1 COQ8A TLE3 SLC16A3 SPTY2D1 RPS28 FUNDC1 CAPN11 PTPRO HEMK2 LY6E CDH20 LBH EDRF1 FARS2 SNX30 FAM169A NFASC ACSS2 EIF3E ETAA1 RASAL2 LITAF BNIP3 SNRPC PRPF40A ATOSA STK38L KCTD8 SEPTIN2 GBA2 PHF6 PITX2 NDE1 KCNN1 GIT1 NDUFB1 IQGAP1 NDUFA2 TLK2 DNAJB2 FABP7 XBP1 NASP GAP43 CCT6A SLC10A4 COBL PLCG1 RPS15A PAWR SSBP4 RSRP1 COL4A1 RAB11FIP4 MATR3 PDE7A NMRK2 PDCD6IP SFSWAP HERPUD1 AK6 NFE2L1 MT-ND3 EPS15L1 CNOT12 TOB2 EIF4G2 COPS7B SPATA6 MIB1 COMMD7 KANK1 TIMM21 ATF7IP GNA13 NME5 CYP26A1 ZFHX3 RIC8A AKR1B1 MLLT10 AK5 TBX2 SSBP1 TXNIP HES5 FLOT2 PSMA7 SMIM19 PLIN2 ARL9 CUX2 PTGES3 CDK6 CTSZ PIN4 ATP5PF WASL TMOD1 CLTC MPV17 CHD7 SFT2D2 SIPA1L1 ATAD2B GPAM AMY2A SRP68 CTXN2 SMOX DTD1 NUDCD1 RARB SAAL1 AP2S1 KIF3A FOXJ2 SLC16A9 PNN SIX3 TMEM87A SSB ANKRD17 ACE BRD2 RSF1 FAM174A TLCD1 KCTD1 DNAJB14 SKIL NDUFAF4 ITGA6 RPL7 OGG1 GTF2H1 TMEM223 MRPS14 HNRNPR IVNS1ABP DGKQ TGS1 MMD TRIM24 CCNG2 SCD PALD1 RETREG1 PTPN11 SRBD1 GPD2 GCLM POGLUT2 PIP5K1B CPSF2 EIF3F PDF BHLHE22 HDGFL3 STAM2 TRPC1 RHOU OLA1 INAFM2 ICOSLG SGK1 RPRM GPM6B NPTN IPO9 MAPK12 SDK1 ETS1 SNX17 SEMA6A TBK1 INTS9 EIF4EBP3 SF3B5 COXFA4 NSG1 NAB1 HS2ST1 FAM3C ASAP1 IMMT APOOL NUTF2 PPIB NFKBIA MEAF6 MYO1A KIF1B PM20D2 ACAD9 PHF3 CRIP1 MALSU1 RPS6 RFC5 SRPK1 AGPAT3 UBE2F USP49 OAZ1 MSL3 ORC2 YIPF4 PLXDC2 CRLS1 MRPL37 UBE2Q1 PDE4B CAPRIN2 ATP5MJ BUB1B RNMT CALCA MRPS22 RPL9 KARS1 TMEM37 HMGN4 RNF20 WDR59 PIN1 ATG10 SREK1IP1 SCAMP2 UFM1 NSD3 TLK1 KCTD2 ESRP2 TBC1D8 GABARAPL1 NEK1 DLST TPRA1 DCPS RNF170 NUP54 DBX2 ERP29 MRM1 AIP RFWD3 PFDN6 HNRNPAB SDE2 ARFGEF1 API5 LIN28B ELMOD2 CACNA1G SLC25A36 RALGPS2 SRGAP1 XPO7 TPST1 PAXBP1 SLC29A4 DCUN1D5 LARP1B ITPR2 MIDN RAB6A TTC39C FBLN1 RBMS2 MRPS12 LURAP1L ATMIN HIGD1C ZDHHC5 ELAVL4 ASNS TMEM183A L3HYPDH UCHL5 LETM1 CBX1 WAS RPS4Y1 TUBGCP5 PSMD11 SLC39A3 MCRIP1 PLXNC1 NBAS NME3 SLC25A32 RHEB NDUFA10 FH TIMM13 SP5 COX5B CHORDC1 DCLK3 APRT BMI1 LARP4B ANKIB1 FXR1 USP10 SPAST ABCB11 PES1 THRAP3 DCTN5 PPP2CA SLC30A5 ACVR2B TFAP2C CCDC112 ABHD2 ARHGEF39 SLC38A1 RABEP1 CAPZA1 TFDP2 XRCC5 ADAMTS1 LRRTM4 DGCR8 CYB5R1 CCDC6 MT-ND2 ZNF512 GLI3 RPL23A F2RL1 PSMD12 OGFR CALML4 VIRMA MAP3K7 LAP3 GRSF1 RAD51 NPC2 SPRTN SURF4 GNG2 ALCAM MYL12B MIPOL1 COMMD5 ASZ1 CCNB3 FOXN2 ESCO1 RPL38 IL17RD RBPJ HSF2BP GSTM2 SYP PHF14 CDC34 CEP162 ATP6V1A IMPDH2 EIF2S3 DCBLD2 KCNK5 PHF13 ITSN1 GNB4 SENP6 SMG1 SLC16A1 GPR162 SET TASOR CCNYL1 ATP5ME COX6C LSM5 EIF3B RBM3 SLC25A20 PHACTR3 ABRACL PRDX4 RELL1 FUT8 TMEM237 STX3 FBXW5 SLIT2 GM2A TMEM167A KPNA4 WLS MRPL54 VBP1 ASMTL STRN HEXIM1 PSMB4 EIF4A2 GARRE1 PRKCD TBXT COQ3 EBAG9 NAA15 CKMT1B HSPA2 UACA KAT14 RMI2 LDHA PARP1 TOMM6 PCP4 ETV5 DYNC1LI2 VAT1 WDR4 ADAM12 TLN2 PDCD5 POLR1D RAD9A RBM19 MID1IP1 ZHX2 ISCA1 AFG3L2 KIFBP PRPSAP2 MT-CO1 SLIT1 POFUT3 ENOX2 RPL3 EFNB2 ESCO2 HSPA4L SLC44A3 CCDC88C DNAJC5 LRRC42 PEX5 PLXNA4 EOGT FBXO7 SNX32 MARCKS ZNF827 RBX1 ARHGAP42 HMGB2 DNAJC13 DMD MEX3A SPDYA PCCB SLC34A2 UHMK1 PSMC6 HSPD1 BCL7A TENT5A EBF3 CRMP1 SLC35F5 LYSMD3 AKAP8L EPS8 PGAM1 SRD5A3 SOX2 CDK5 EMB MT-ND4L PPID DHCR7 SVBP YPEL5 ZFC3H1 PHB2 EIF2S2 ISOC1 RNF149 YWHAB TBCA PCM1 NTS ARHGAP15 MTPN UBR1 NKIRAS2 CAST MBTD1 ARL8B CDK2AP2 WDR77 PABPC4 WAPL TEF OAZ2 PI4K2B CDC5L MIMS2 QKI RPA1 LRRN1 MTHFD1L WDR5B SEL1L

Column: mmc7.xlsx-E2_5_vs_E8-Table_S6_List_of_significant_DEGs_identified_by_pairwise_comparison_between_the_male_PGCs_isolated_at_E2_5_E6_and_E8
Caption: Supplementary data 7
Genes (2455): SLC37A4 TCP11L1 ATP11A ZFC3H1 RCOR3 CALR MTSS1 PSMA6 FAP LIAS NR1H3 YAF2 SVIL ROR2 TPRG1L F3 ITPK1 ARID3B SELENOS GNG10 TTC28 GDAP2 ZC3H15 SNX30 AGK PPP1R14B TTC39C ITPR2 PSMD14 CD320 GSTM2 IFITM10 RB1CC1 CDH11 TOMM70 BDP1 C9orf78 GOLM1 UBE2L3 DCAF17 TMEM132C PIM1 TIAL1 UFM1 PEX2 ZC3HAV1 RAD23A TRIM24 MARCHF4 PUS1 GTPBP10 SDHB DUSP6 SPG21 PIK3R5 NHSL3 DCTN5 CNTN4 TUT7 PTP4A2 EBF1 CNTN3 MRPS27 MCM6 VEGFC KIAA1143 PHF3 KIFBP CLTC TLN2 RB1 FNBP1 FMNL2 MMAB RAB14 HPCAL1 FDX1 ADK VDAC2 EPHA3 SERPINI1 MGAT3 OSBPL6 PANK3 SLC7A3 SMCO4 HACD3 SMARCC1 FAM168B GPX4 TEN1 MRPL39 HEMK2 GNPDA2 NDUFA13 GHITM PSMD6 MAP7 NEDD4 CYP26A1 HSPA2 SUDS3 NDUFA1 RAB33A SLC25A22 NDUFS4 TCF20 ELOVL5 LPIN1 HABP4 NKX6-2 PFDN1 RBM46 SEL1L CDCA7L CFD UMPS SLC39A11 BMI1 AMACR GBF1 PPP1R12B SBDS ARID3A PRRG1 MRPL32 PGR MYG1 PAIP2B UBA52 TRAPPC3 ATF1 ILF3 BASP1 XPO5 IL1RAPL2 NOB1 OSBPL8 DCPS HSPA4L MSH2 PABPC1 SLC36A1 KCTD8 FUBP3 MSANTD3 FGFR4 AP2S1 SIX3 HELLS EIF2B2 REEP3 CFC1 COX20 BPNT2 FECH LUZP1 GNG4 MIDN CCDC12 ABRAXAS1 ACSS2 HOMER2 ZNF644 TBC1D9B KCNK5 CHMP2A PPFIBP1 MAP3K6 METTL22 USPL1 PSMA7 VCPKMT ITGAV EZR ZNF407 MYO1D SEPTIN10 LZIC NME5 ARAP2 PCMTD2 PIK3C3 SPARC TUT4 G2E3 SFR1 RRAGC KDM7A COMTD1 SIN3B SP3 RPL38 SESTD1 UQCRC1 HMGB2 SLC2A14 SHISA4 FLRT3 ANXA5 LEF1 NDUFA2 ASZ1 XPO1 NEK7 UGGT1 ANKRD11 EPC1 FAM133B LAP3 PCBP2 ARPC5L METTL25B QPCT TM9SF3 IGFBP7 GDF3 UBE2E3 MAFA FOXG1 MACROH2A2 CSTB MTR PMEPA1 COXFA4 ACBD5 ST6GALNAC2 MKNK1 MAPK4 CDC37L1 MLLT10 TKT EPS15L1 ACAA2 PSPC1 CPM TMOD1 NAA35 CA10 UBE2D2 AGO1 HAUS6 DTWD1 EAF2 RAX REXO1 AK3 IVNS1ABP PODXL KMT2E CAPZA1 CRNKL1 NHP2 CRYZL1 PRKG2 ABCB10 PPP1R3B PUDP GPAM ACSS3 NELFA MT-ND6 DDX3X CCDC18 XPA WEE1 CDC26 YPEL5 DHX40 AK6 POT1 DRG1 ECH1 PTPRO NEMP2 SLC25A32 ZMYND11 RAPGEF3 SERINC5 ATP7A HIBCH DDX51 PBRM1 UQCRB EIF1 SCOC SLC35B4 SEC22B KAZN EIF4E OST4 SOS1 TSPAN3 MXD4 NCOR2 KRIT1 PCBD1 TDRP MAP1B HOOK3 ZFYVE9 FAM169A NIF3L1 TK1 SHISAL2A GPN3 NPM3 WBP1L PARP9 ERLIN2 TJP1 CREBL2 HNRNPU NDUFS6 ASNS CAPRIN1 FAM89A SLC25A3 EIPR1 LARP1B TTF1 ZUP1 PPIA CBLN1 BLTP1 CARMIL1 TMEM65 DHRS11 SAP18 CSNK1E WDR44 SSBP1 EPCAM CPE LRAT ABHD17A AKR1D1 NEK1 VRTN RNF103 NBAS SH3BGRL3 SNAI1 CD24 FBXO22 RBP5 TUBGCP5 TTYH2 GLI3 SPRTN WASHC5 AGPS ECPAS ITGA6 TXLNG CCDC88A LGALSL PLXNC1 REEP5 DRD4 SCG5 ARHGEF9 C7orf25 KIF26B LMCD1 ACAD9 MOGAT1 DNAJB14 RAP1B CNN3 PREB SPON1 TOX2 RPAIN RNF7 SYF2 RABGAP1L LZTFL1 SPRY2 SLC35E3 CLEC19A RPGR FAF2 S1PR3 APELA FAU ISOC1 CIB4 TUBA1B UNC5C GOLIM4 TAX1BP1 EBF3 TMEM258 PLCG1 TNRC6A CCDC171 GSTT1 REV1 KIF5C DAD1 SOX2 COPZ1 FN1 DNAJC10 CPNE3 TARS1 MDFIC CEP170 MAD2L1BP PLIN4 MINDY1 FAM3C TXNIP BUB1B QPCTL CHRNA4 FNDC3A NOTO NKX2-3 XPR1 DHX29 C1QBP RPL36 CHD7 MIEN1 RAD21 RHOBTB1 PTS KIF1A MTHFD1L ARHGAP42 SRP19 MAPK12 LIN28A EIF2D RTF1 CNOT12 SPATA6 YBX3 SEMA6A CTDSPL2 AREL1 STK38L SLC46A3 FZR1 NSMCE1 ENPP6 RABEPK MBTD1 PRPSAP2 MICOS10 SSR3 PSMA5 CCP110 CC2D2A DOCK2 CDCP1 SLC16A14 RELL1 GSTM3 GABRA3 ADAMTS18 POLR3K JAM3 NECTIN4 B3GNT2 ANOS1 LYRM4 PGD TPPP PPID ASRGL1 CRACR2B GPR160 SPOP TMEM150C NOP14 ABCF3 ELOVL1 FKBP3 COX7C LSM3 BFSP2 P4HA1 PKIA GIT2 POMP HMGCS1 FBXO46 KTN1 ACO2 JUP CARHSP1 MMD TPRKB TEAD4 ATP5MK NELL2 PEAK1 MED16 SFRP1 AUP1 DSP NRK RPA1 H3-5 ATP8A1 DDHD1 DAB2IP RILPL1 RDX TMEM223 NRBP2 CCDC186 ARID4A FOXN3 GRIA2 FOXD3 AFG3L2 POLR2B ORAI3 SMAP1 ETS1 ZEB1 REXO4 KAT14 COG6 VPS36 RAN THYN1 KCNIP1 DRG2 BLOC1S2 PEX5 TFAM INPP5K PNLDC1 PAK3 TOMM7 AIG1 NPB EPHA7 CCDC167 EIF4H DRC8 SYNJ2BP SUMO2 ADD1 SCRN3 ME1 UQCRHL RPL14 PPIH GCHFR ATP6V1A FKBP1A COL3A1 CERK PTPRS DNMT3A PSMD11 GAD1 ABL2 ZNF618 AK1 WDR59 SEC61A1 GOLM2 AP3B1 UBR5 WASF2 MAP4 SFRP2 HIVEP1 CNBP TMEM41A UGGT2 CCDC43 ARMC3 SMAD1 OXR1 IFT20 CCNA2 JPT1 TRMT44 ILF2 TJP2 KRAS PSMB1 PSMD1 MYL12A AGA ATG5 ZFYVE1 TIMM50 TPD52L2 FGF12 PDGFD VPS13D GAP43 CNOT9 UBE2E2 CDH1 PDE10A RRM2 CBX1 PBX1 NFYB YTHDC2 MLLT3 FAM13B THOC7 MIPOL1 NPY2R G6PC3 CEP350 PPIP5K2 GLO1 TSEN2 FLOT1 MAP2K7 DAZL PRSS12 OSBPL1A VGLL3 RPS12 TOMM6 SIRT5 LNPK ATF4 CDC42BPB NDUFB2 NKD1 ECHDC1 PRELID1 RPS6KL1 ADSS2 DCLK3 ACE DOHH POLR2D BTG1 CCNYL1 PKN1 SLC35B1 PCGF3 PDK1 THRAP3 ARPP19 TMEM68 LBH LONP2 MAPT PDK2 SCD5 WNK2 RNF8 SECISBP2L GNAS TWF2 THY1 PTGES3L FANCL HHIP BUD31 PPP2R5A FMN1 NKAIN2 HPGD HCRT CLRN1 ARHGAP17 PCNT STAT2 LSAMP QDPR GSTK1 ITPR1 ADAT1 MRPS18C ABI2 GLTP SYT11 COX7B WAC PAQR7 DMRTB1 CENPP HSBP1 DLAT L3MBTL3 NUDT13 NATD1 SH3GLB1 PDLIM5 CNN2 TSKU SMYD3 GABARAPL2 VAMP3 UROD DKK3 UBL5 IER3IP1 EEF1A2 BECN1 EBF2 TEX12 MRPL54 CASP8AP2 VKORC1L1 PFDN4 IFT122 ANKIB1 MMS19 AMY1A RIMOC1 EIF4EBP3 SUV39H2 SLC35H1 CUX1 BSDC1 CCDC50 U2SURP ZMYND8 TMEM208 VTN PSMC1 SYNE2 LMF2 AHR SLTM SSR2 CLDN1 SPEN TMED2 TPD52L1 CUL5 EED DIS3 PKLR BTBD17 SLC16A1 INTS1 ALKAL2 LDB2 NCBP1 DCUN1D3 ELL2 ORC4 GOLGA3 SEC31A PSMB6 SUMO3 TBCA MARCKSL1 CA9 NUDT19 ARL6IP1 BARD1 FBXW5 RUNX1T1 DLST CDK17 GLG1 TLE4 OSTC DYNC1LI2 SOBP REC114 TENM2 HS3ST1 ETV5 TMEM131 CYP4V2 GFRA2 ARSK TOP1 WAPL ACBD3 TANGO6 MT-CO3 SELENOI CMAS TFPI2 DLX2 SDF2 SHROOM4 CSTF2 LSM1 GLUL FMR1 MACROH2A1 RMI1 U2AF1 TTC1 DNAAF1 ERC2 STAM MRPL51 RAB29 KIRREL1 JAGN1 OPRL1 DCUN1D5 USP13 PPP1R9A LRRC47 TMEM167A PIGS SF3B6 THOC2 RNF20 BCL6 PSMG4 NDUFAF2 INTS9 CALML4 ORC2 PRUNE2 CDON SPCS3 TUBA1A DDX54 ZNF598 UACA WDR1 GTF3C5 IRF1 PPIL1 HS2ST1 CKAP4 PFDN6 STRN3 HES4 ATP6AP1 MYO5A THBS1 TMED7 GOLGA4 KDM5A NFX1 EPHA5 LZTS1 CAVIN4 SLC39A6 SAR1A ACYP1 PDCD6IP PITPNB ERICH1 PALD1 THNSL2 SQLE SEC61G LRRN1 TTC3 CAB39L MRPL27 SLC66A3 DDX47 SEC61B MET EDARADD OSBPL9 SEC61A2 LPAR2 PLEKHA5 MORN4 TSPAN6 DLX5 EP300 NUBP2 SNRPE BRSK1 FLAD1 SRGAP1 EXD1 SRSF1 ZBED4 PAFAH1B1 FAR2 GBA2 BBIP1 PMVK BBX CCNO DNAJC18 BARX1 STXBP6 CETN2 TNNC1 PRTG DNAJB2 MOB2 NME2 SLC20A1 SUMO1 PREP TVP23A PIGBOS1 GOLGA1 NHEJ1 LCA5L TMEM237 SHPRH HEATR3 MRPS14 DAZAP1 THNSL1 OAT AIP DOCK9 ABHD14B CEP162 S1PR1 IFT88 PHB1 GNAI2 KPNA4 TIMM21 MND1 ZNF326 VPS41 DNAJC3 LIN7C LDHA PSMD13 RYR3 KDM5B NHSL1 CFL2 GABRA6 MSX1 NDUFV1 KCNB1 IFT52 ANAPC4 CFAP36 DPYSL3 CCNG2 TM7SF3 NUP210 SEC62 UBE2J2 KHDRBS2 WDR72 RPS21 HADHA PRKD1 R3HCC1 BIRC6 RUFY1 EIF2AK4 CEP15 PDCL SLC29A1 RBBP4 EEIG1 SRSF7 EIF3G VCAN LSM11 NPM1 CTPS1 TAF15 UBA2 NCKAP1 EPRS1 CCDC112 CTTNBP2 PSMD2 HINT2 MSL3 HBS1L UNC5B STK4 DSCC1 SALL1 CAMSAP1 MTFR2 GALNT6 DNMT1 FADD EIF2S1 CLPTM1L ALG3 AGPAT3 DNAH10 ARID5B IRX3 EIF4EBP2 PPDPF NUCKS1 RNF213 PSMB7 WAS OTUB1 MRPL41 UBE3A JUN IPO9 B2M OSBPL5 XKR8 MAP4K5 GNAI3 SKIL HEXIM1 KMT2C ZC3H13 CPSF2 YPEL1 LGMN TSPAN13 CDC42 TMPO CACNB4 HSF2BP ETV1 AXL AFDN CHST15 TAPBP UTRN JMJD6 TMED5 MGST1 IPO13 MRE11 TAF1B LRRC20 GNA11 TMEM37 LAPTM4B AKR1B1 PTTG2 PPP1R26 ATP6AP2 ENOX2 SH3KBP1 FAM149A YWHAH ZFAND5 RPRM PDAP1 NSA2 ESYT3 B4GALT2 SSR1 ZFAND2A LARP4B RCN2 MRPL28 FAM174A IFT81 CPLANE1 URI1 BLOC1S4 RPLP2 IL17RD RPL3 MRPL1 POLR2L LAMB1 SAXO6 LSM8 GNG2 IDH2 CCPG1 PIP5K1B SLC38A2 SETD5 HSP90AA1 ZYX SNRPD1 EPB41 SETBP1 MIB1 CFLAR MDH2 SGK1 UQCR10 WDR45B ADAM9 SYNM ARG2 IARS1 RRBP1 DDX49 SIGMAR1 KIF2C FOLH1 RWDD4 HS1BP3 MLXIP BSG NDUFB7 TMEM59L EMC3 LRPAP1 LAMTOR5 MT3 PCM1 CRLF1 RSL24D1 SOX21 MDK SACS GCC2 TCFL5 DNAJC13 GABARAPL1 SNAP29 ZC2HC1A NUP85 STUB1 PKIB GUCY1A2 ATP10D ASPG AK2 RAE1 COTL1 RPL36AL CCDC88C RAB1B VAV3 NUB1 GKAP1 AKAP12 SMPDL3A CDC42EP4 NDUFB8 NDUFAF8 BID MRPS12 SFXN1 MTCH2 TIMMDC1 TATDN1 MOV10L1 CNOT6 MRPS25 NR6A1 SLC30A5 LYRM2 UBXN7 IFNGR1 PCBD2 CYB5D2 BCCIP SRPK2 IRX6 NEDD8 NDE1 SPECC1L TMEM50B SCD RAB15 MED14 ABLIM1 ARHGAP12 SUCLG2 CDH10 STX7 ANKRD52 SLC39A10 CEP112 NFE2L1 HDAC3 NOP58 RMI2 TRIP11 UQCR11 HBE1 NPL MAP2K1 ZNF518B SMU1 HTRA1 SELENOK GRAMD2A MYL9 DMRT1 CADM1 STK31 UFSP2 UHRF2 LITAF HLCS EMB C9orf85 PDIA3 METAP2 NUDT6 PSMB2 PYGL DLL4 FST PLD5 SMARCAD1 NAV2 GCLM NME3 COL4A2 ATP11C ATAD2B TBK1 SNX4 EXOC2 SART3 CAST EPHA1 LIFR IRF2 SLC30A4 UBE2O DDAH1 ERBB3 SKIC3 GPD1L GJA4 NT5C3A LRPPRC DCAF15 THAP12 LSM6 ETAA1 HMGN4 RPS3 NAA40 HSPE1 PRP4K COPS9 KCNN1 TIMM13 NIP7 COMMD7 PNPLA4 NASP PLAC8L1 USP31 SERPINB6 CSRP1 ARL6IP5 DYNC2LI1 PANK1 FIBIN GPR162 AQR CNIH4 CISD2 LRIG3 SPCS1 CHTF8 IDNK ZMYND19 CCNB3 IGFBP2 MIMS2 CBLN2 SP5 HSD17B12 NPEPL1 PCCB TDRD9 RPL27A TAF1A FDFT1 HTR7 ESRRG NTRK3 ASMTL DBX2 DDX5 SERINC1 ARIH1 ITM2C AP4E1 LSM14A FASTKD4 COL18A1 BNIP2 CXCR4 SERP1 COX18 PSTK HTATSF1 ENTPD2 MRGBP TOB2 GPC4 STX1A SURF1 TRMT11 MIXL1 MIF PCP4 ERCC3 LY75 ACVR1 GM2A HVCN1 NOP56 ID1 CUL3 EBNA1BP2 RWDD2B RASSF3 MAP1LC3A DLK1 PLPPR3 RBM12B PECR UBE2V1 ATP5MJ PPM1G RBM14 IFIH1 LCLAT1 ABCB6 MARCHF6 MRPS5 CCNE2 PAXBP1 NSF ASS1 CRBN YIPF3 PFKL ARL9 TBXT CSNK2A1 RPS6KC1 EIF3J METRNL ACTR5 ARFGEF2 MFGE8 NIPAL1 COQ3 SMAD5 TMF1 PDGFA RPS29 EAPP IFRD1 FLNB MOCS1 SCAMP2 STRN GLI1 TCN2 TUBA3E SMIM20 EFNB1 ARL8B CDC34 KIF18B CYRIA WDR11 RALGAPA1 CHP1 TBC1D2B TOX3 SETD7 NR2E1 TMEM38B SMIM7 ALYREF MYC TCTN2 ATP2B1 MYO1B CSTF1 PARP1 NONO ARHGAP11B CLGN NKAPL ABCB11 SNAPC4 TFAP2A RPS11 GABRB2 STK24 MLF2 TMEM70 C3orf70 PRPF19 COL4A1 DNAJC28 GAD2 SPTLC1 RTCB M1AP GRAMD1C ACADL RPP30 EPB41L3 COX4I1 ALPK3 CHURC1 MDM4 C8orf88 MCRIP2 BLOC1S6 TRIM33 TCF7L2 NDUFA10 TRAF5 GLDC CACNG4 KCTD2 CS HBA1 TFB2M ODC1 ZSWIM7 CKAP5 SEC11A CALCA TMEM245 PLOD1 SH3GL3 FBXL16 EDRF1 VPS13C PFN2 HP1BP3 STON1 REXO2 DPYS ADD3 P4HB TXNL4A MBLAC2 IQGAP2 PI4K2B NCOA6 RASGRP1 PENK DDX17 MRPS21 DCTN1 BRD3 CCDC28A PHACTR3 CDH20 CUL4B NANOS1 PLS3 SGPL1 BRI3 COX5B SPR TBC1D8 SEMA5B RBM38 RETREG1 RANBP3L SLC10A4 AEBP2 CLVS2 REV3L WDR36 VCF1 FMC1 DNAH1 PPP1CB TAF2 COL1A1 PSMA4 SWT1 ZEB2 ARF4 DGKQ ARB2A PLPP1 MTAP EXOC3 COMMD9 NEDD9 PPP1R37 DUSP19 CDC6 PLPPR1 GSTA2 MPZL2 ACTB SOX11 EPS15 CHID1 HEXB HES5 ALKBH5 PMS2 SCRN1 COBL EIF4A3 CD82 ID2 BBS7 SMC5 CSTPP1 DPYSL2 HSD17B4 PRPH RAD54L2 TTLL7 DNAJC7 GATD3 SRSF2 PINK1 HDGFL3 MORF4L2 FER SPAST COL5A1 ARF6 CLSTN1 MRPL19 BCOR PPP1CC MRPL17 KIF27 TNFSF10 SDHA SCNN1B GJA1 SUSD1 LRP2BP TFB1M EDNRB PAXIP1 TMBIM6 DCBLD2 CDKN2AIP SENP6 RSPH9 ELF1 NT5C2 SMIM3 HIF1A APLF STK17A PDZD11 MTMR1 BTBD8 STK40 TOP2B DCUN1D4 PKP4 LSM5 SNRPC MRPL23 ARHGAP18 MRPL14 ATOX1 SPATS2L PTBP1 TMC7 MYCN RBM3 EEFSEC ZAR1L TBL1XR1 TTYH3 SDK1 BAG3 CHN1 RPS16 ARFGAP1 DNAJC24 SCAPER KIF5B TAX1BP3 TP63 LEPROT PTPRK SRPRB TESC ZNF207 PRPF8 RPA2 CCDC61 POFUT3 DGKZ PPP4R3A SLIRP PHF14 PPIC BLTP3B MTG1 HNRNPM UQCRQ OLFM1 SMC1B FEM1C UBQLN1 AP1S3 HNRNPA3 TRIB2 PIGB TDRD15 FKBP14 STK26 TMPPE LDHB VPS26A CCNI EPS8 EWSR1 IFT74 DUS1L ATF7IP DERL1 GSDME PMEL RBM39 CSRNP3 ABLIM2 TLK2 LMO4 SIAH1 GRID1 MT-CYB TFEB USP44 ARFIP2 CDC37 FAAP24 RHOU MTMR8 S100A10 UNC50 RGS3 RTCA RAC1 RNF11 TPST1 MBP TMEM220 TPM2 VSTM2L RAB11FIP4 PISD SHROOM2 RAB24 SLC34A2 VPS4B ESCO2 LAMP2 NBR1 DOCK7 DTD2 TENM3 AIDA ELOF1 NLGN3 CZIB ZNF704 MMP16 HORMAD1 TGFB2 RASSF2 OGFOD1 RASA4B FYCO1 ZHX2 RALB ANXA2 PDLIM1 CHAF1B ZBTB44 SNRPN FKBP11 GPR149 BCAP29 EIF5 ZNF106 TMEM63B ANAPC7 EIF4G2 FGFR3 PXDN FRRS1 YRDC ALDH7A1 EIF4B MRPS33 TPD52 SFT2D1 TSLIG3A MTA1 YIPF4 KDM3B ANK2 MCM3 PAK1 ELAVL4 PARD3B ITGA4 ARL3 RAI14 BCAP31 DNAJB9 WRNIP1 COX14 PHF2 B3GNT5 NMNAT1 SMC3 PRKCD TTC33 KCNK12 PAX6 GEMIN5 USP49 SRD5A3 GSTO2 RPAP1 SMG1 NDUFB6 LY6E MT-CO2 ASB16 GABRA5 SORBS2 MYLK SLIT1 KIDINS220 SBF2 ADAM12 CDH2 PTGR1 FAM199X C6orf132 ATOSA NR3C2 STMP1 AKT2 ATP1B3 SLC39A3 PCNA KCNC4 DST GRN TLCD1 MED27 IL6R GAS6 DNAAF4 ALG6 NAV3 DPP10 TMSB15B UBE2D3 ATG10 SDHC OGFR FUT9 UTP25 UBE2K H2AZ1 PPIF IGF1R ACVR2B FUNDC1 POLR1D TMEM144 CROT RBM33 DBI ARHGAP10 ZCCHC10 HIBADH TBXA2R CAPZB CLN6 AKR7L NSG1 ZNF609 C18orf21 FGD4 SREK1 MGAT1 HHEX MAFK TEF RPL22 RPS3A TAPT1 ZBTB41 PLCL2 GPCPD1 DCLK1 AGXT2 MT-ND3 SYNGR2 QNG1 FRZB GRSF1 ARPC4 SLIT2 YEATS4 DNAJC8 VCL RPS27L BNIP3 ENY2 SH3GL2 C1GALT1 CYB5R1 STOML2 COA6 ZFHX3 LRRC59 MRPL40 SYT17 FBXO15 APPL2 RNLS ESCO1 C4A TDP1 SGK3 FAM76A ARHGAP15 NMRK2 SLC25A13 TRPC1 RNF170 YTHDF1 TGS1 CARNMT1 SCIN SEMA5A ZDHHC9 PRKAG1 HADHB SHTN1 RMDN1 MPPED1 CCDC93 ZNF800 FUCA1 SCN9A AP2A2 MRAS NFATC1 CDK7 TIMM44 PDCD6 TMCO1 DENND5B RBMS2 TMEM240 SDHAF4 ZNF827 USP40 PIN4 DMD NUDC SLCO4A1 SCAMP4 ACTC1 SCCPDH GRK4 G3BP2 FAIM SETDB1 MARF1 ATP5ME GCGR NDUFB10 RABEP1 STAMBPL1 SLBP SPAG9 DYNC1H1 SYNC SRP54 CNP PHPT1 PGM2L1 SFT2D2 PLXNB2 PARD3 NPEPPS DZIP1 EGFR SORL1 RBPJ MBNL3 MSH6 TRA2B NMU BTBD7 CREM PTHLH POGLUT1 POLR2I ATPAF1 H1-10 RDH14 SRBD1 SNX3 AMDHD1 CD38 SEMA6B HNRNPUL1 RNASEH2A PNPO ADAMTS7 NAA15 SEMA3F B3GNT4 RNF41 RFX3 GPX1 POLR2M OGDHL RPP38 CBR3 COL9A2 TENT2 BCL9 PLXNA4 KCNA3 OFD1 YBX1 TBC1D8B XPO7 SLC18B1 GRK3 LPGAT1 BIK ZDHHC23 NUF2 TRAM1L1 FZD3 CGNL1 NBN WASF1 CAPN11 PSMG1 FLT4 MYCBP2 NKAIN4 CHCHD1 KYNU RYK GCAT AP2M1 TMEFF2 FASTK YTHDF2 RPS19 CHST9 SRP9 TMEM255A RTN4 KDSR USP12 BCLAF1 ATP5MF COX6A1 TUBB4B FYN COMMD3 RASAL2 GLB1 GPD2 OXSM CLCN7 SEPTIN9 HAGH KGD4 REPS1 TTLL12 MTPN MTHFD2 NUFIP1 SDCBP ZNF711 PSMG2 POLR2F SIKE1 FRA10AC1 ACSL3 CACNA1G POLR2K SPDYA NDUFB3 GEMIN2 MAEL SERPINE2 SYNDIG1 NPTN RPL39L KIAA0930 TVP23B PI4KA TUBB2B RFT1 STAT5A MYF6 GRPEL2 RAMP3 NCAM1 IPMK DHTKD1 NDUFAB1 WLS KIF2A SLC25A6 RAD9A GOT1 LARP4 CLTA GINM1 RNF111 PSEN1 CHCHD10 RPIA P4HA2 MRPS31 HSD17B10 DIPK2A PSAP KAT6A API5 BICD1 KIF26A ITGA3 CFDP1 SATB1 DPH5 ALKBH8 AIMP1 YWHAB CACNA1D CLINT1 G3BP1 DGUOK BRD10 AIFM1 VIRMA STRIP1 RFXANK MAT2B SZRD1 UTP4 PRCP SCLT1 TFRC ABCC1 SAAL1 DAG1 TLK1 RALGPS2 SUMF1 PYROXD1 ZDHHC5 RREB1 CCZ1 HESX1 KDM2B CFAP20 TBX2 NCBP2 KANSL3 ODAD2 NCKIPSD WDR5B COX7A2 IRF6 SSBP2 PSMB4 RRM2B POLR2E TRUB1 ABCA2 RBX1 GJB1 DSTN ACOT7 DLGAP4 KCNJ5 MED7 EOMES CRIP1 NACA SUPT4H1 IPO5 GLP1R APIP B4GALT1 RNF168 COMMD2 CALM1 TNRC6B PLCL1 ITSN2 PAPSS1 LGI3 MERTK OSER1 MAP1S ABRACL UROS TIMM10 CCDC6 RCC2 MARK3 ISCA1 DIAPH2 UBXN2B RTN1 SULT4A1 PPIL4 DCTD VOPP1 TPM3 RAB26 BRWD1 DHX15 INPP5A RARG CRTAC1 CPNE1 CERT1 HERC2 PFKP HYPK TMSB4X NBL1 LARS2 CTH NRG4 BTC TM2D2 COMMD10 PGGT1B LASP1 RIT1 RBM19 USP28 COMMD6 TXN NSD3 PGM1 RAMAC DSN1 OAZ1 MYL12B BHLHE22 AMY2A NAB1 PDE4D USP37 TTC39B SRSF4 ZNF451 CBY1 COQ9 ABCB7 MRPS30 RASIP1 TFDP2 CHPF2 KATNA1 BMP2K DIO2 ZNF638 OXSR1 PLEKHA8 DCPH1 CHL1 MPZL3 ZNF512 CDK5RAP3 PM20D2 SOX5 USP48 STAM2 RPS25 HAUS2 EHHADH TRIM71 DGCR6 NSUN3 JADE1 MN1 COX6C NOVA1 RBM11 ESRP2 MIA3 DNAAF11 BLMH NADK OPHN1 MT-ND2 NDUFA6 DYNC1LI1 UBE2F SERTAD2 MCM5 DIP2C CANX PSMA3 CMPK1 ARHGEF7 ATRNL1 DBN1 LIN28B DCXR ARHGDIA UTP18 MBD3 CHORDC1 UBE2Q2 CEP250 LYSMD3 NTNG1 KLF7 TRA2A SLC29A4 AURKA CSNK1A1 PTPN11 CSNK2A2 SH2D6 TPRA1 ST3GAL5 RAB33B DGAT2 NUCLEOLIN CACNG3 USO1 SALL4 MYL6 ME3 GAPVD1 GOSR2 DTD1 EOGT TK2 RPS6KB1 SNW1 MRPL57 GIT1 RRP15 CPLANE2 NEGR1 VGLL2 TASOR ARHGEF39 PCMT1 HMBS RFXAP ZBTB38 CD47 IQGAP1 AK5 NELFB MINDY3 GTF2A1L GLCCI1 DNAJC12 IKZF5 FARS2 JAK1 MSH4 FAM162A NFASC TAF6L HK1 TOMM22 RUVBL2 CPSF6 GADD45G GLRX3 KANSL2 FAF1 LRCH3 MARCKS POU2F1 ATF3 NFIA FEN1 BRCA1 BCAT1 F2RL1 ARRDC3 ITGB5 ADSL ELF2 FABP6 TMEM35A GTF3A MT-ND4L ADGRG1 MTO1 GPATCH11 ID3 RERE CCDC191 CCT4 GUCY1B1 STRAP TAB3 RIC8A FGF13 DDB2 CCDC117 CHRAC1 PLEKHA3 CD63 WDR4 SUB1 SPTSSB C5 ROMO1 NSMCE2 MT-ND5 ALS2 CFAP20DC OGDH PTPN9 RDH10 NT5DC2 RABGGTB MTMR6 ORAI1 NNT NAF1 APOOL MCTS1 TRIP12 FTL NRN1L OGG1 CAT OSTF1 SYP PLOD2 LONRF3 METTL16 TTK CD164L2 CEP192 NTS PTPN2 ZNF608 SLC25A25 CRELD2 NEK3 CDK2AP2 CCNJ GNPDA1 SLC25A5 ATP5PF NOLC1 RRN3 FGD3 COPS7B HSCB GPATCH4 ZRANB1 SDC3 ECI2 ADGRL2 PDSS1 HSPA8 NAPA PHF21A RGS14 SMARCA2 OPA1 RPS26 EIF3I FCHSD2 ETNK1 DIP2B TPR FAM13A CDKN1B AGRN MATR3 MEX3A UBB RUFY3 TOMM40L CUX2 RPN1 LRRC45 SEPTIN2 ELMOD2 CILK1 CTNNA1 SSBP4 PCID2 ROCK1 AP1G1 UBR1 MT-ND1 RASSF9 ADAM23 TUBG1 BZW2 RPL37A PRPF40A MAP6 AKAP8L ERBB4 SURF4 ZWILCH MAPK8IP3 CTDSPL GSR MSRB3 SLC44A3 SUPT3H KRR1 COX5A ARFGEF1 MYO1A DENND4A HBZ ACTA1 RAB6A LLPH FAM241A HERC1 CTXN2 TERF2IP NPM2 FGF8 BICRAL NRXN1 DRAXIN DNAJC5 PNPLA8 CRIM1 KARS1 UHMK1 LMAN2 SREK1IP1 POLR1B SLC16A3
